Paper: PMC3656726
Source: Rummagene, which extracts columns of genes from supplementary tables. Genes are given as human symbols even where the study used another organism, and not in the table's order.

Column: supp_3.5.783_TableS2.pdf-3-CB; supp_3.5.783_TableS2.pdf-5-K; supp_3.5.783_004861SI.pdf-5-CB; supp_3.5.783_004861SI.pdf-7-K
Caption: Supporting Information
Genes (5): AR, CALCA, DCX, GC, GK
